Gene lists read by software from the paper's tables and supplementary files (Rummagene). Names were converted to human gene symbols, whatever the organism studied; row order is not kept.

Genes (254): SBNO2, PRG2, HLA-DRB4, HLA-DPA1, CCL3L1, HLA-DRB3, IL1R2, CCL23, NCF4, RIPK2, CCL14, CARD9, MRC1, TNFSF8, MEFV, TNFRSF1B, CCR7, CD19, FN1, TNFAIP3, IL18R1, ITGB3, EGR2, RPS6, CCL5, CD40, ICOSLG, TREM2, PPARG, PECAM1, CMKLR1, AICDA, JAK3, CXCR6, FCGR2A, TAP1, IL2RA, IL19, ADORA2A, IL33R, TBX21, DUSP6, PBK, IL3RA, LRP1, ITGAX, ITGB2, MRPS5, CD1A, ITGA6, CLEC5A, TNFSF4, CCL4, MAF, STAT4, CDKN1A, NRP1, IFNGR1, LY96, HLA-DMB, IL7R, C1R, MERTK, CXCR5, INPP5D, IL15, CD1B, CXCL3, TLR3, MAGEB2, CTLA4, IL15RA, TREM1, TAB1, GUSB, IL9, IL12B, OSM, CD274, TNFRSF11A, CCL3, IL10, ICOS, IRF1, CTSL, SLAMF7, AGK, RRAD, F13A1, FCER1G, CCL13, CD80, ITGA1, IL21, CD74, CKLF, IL27, IL12RB2, LTA, CXCL12, CXCL13, ECSIT, LILRA5, LAMP1, SF3A3, CCL8, CSF1R, C1S, MAGEA1, DPP4, S100A12, PLAUR, BATF, CD1C, NFKB2, ICAM3, IL6, PPIA, CFD, TLR2, NT5E, CD4, IL5, CCR3, PVR, TLR5, PTPRC, IFNG, CCL24, NLRP3, SOCS1, GZMB, CD70, IL2RB, CXCL6, FPR2, TNFSF14, CYBB, LY9, HLA-DPB1, PYCARD, CFB, SPN, CSF3, FCGR2B, NLRC5, IDO1, LGALS3, IL1RN, APOE, CD9, IL1B, TNF, FYN, MSR1, CD81, ENG, IL16, IRF4, IL1A, CD180, LAMP3, VEGFA, C1QA, LTB, PTGS2, IFIT1, HLA-DRA, CCL19, CCL1, TNFSF10, IL23A, VEGFC, PRF1, CCL20, CFP, HMGB1, SH2D1B, CD68, NCAM1, CD200, BTK, TFEB, SYK, PDGFC, CD7, CSF2, FOS, TNFSF13, CCL17, DUSP4, CSF2RB, HLA-DMA, ISG20, MUC1, BLNK, NCR1, PPBP, CDK1, CD22, ITK, NFKBIA, IFITM1, TLR7, CD38, SLAMF1, LAG3, IRF5, CSF1, TNFRSF8, S100B, FCER1A, CXCL9, CXCL1, JAML, EGR1, ITGA2B, CD37, TNFRSF9, ITGAM, FEZ1, CASP10, CXCL5, CLEC7A, C3, CCR2, TP53, COLEC12, CXCR2, CXCL8, POU2AF1, CD84, CXCL2, NFATC3, MEF2C, ETS1, A2M, G6PD, ICAM1, C5, CD36, IL1RAPL2, KLRB1, SMAD3, IL18RAP, EBI3, PIK3CD, CXCL10, ITGB4, RUNX3, IFI27, LY86, IRAK2, SERPINB2
Column: Table_1.docx-0-Upregulated_genes
Caption: were differentially expressed between TriMixDCs and moDCs electroporated with GFP ( Figure 3A ; **Table S1**)  Click here for additional data file

Genes (342): MERTK, F13A1, IL24, BIRC5, TNFRSF10C, CXCL3, MUC1, SMAD2, ATF1, CXCL11, HDAC3, ANP32B, SPP1, CXCL9, CD36, ITGAM, CD9, LCP1, POU2AF1, IL33R, HLA-DRA, CD74, NFATC2, IL5, EBI3, CTSS, CYBB, CXCR5, FCGR2A, TAP2, PRF1, JAK3, TFEB, NOS2, ITGA6, CD40, DUSP4, CCL18, CSF3R, ICAM1, PLAUR, IL18R1, FOS, CD33, IL2, CD81, AGK, AICDA, GPI, CXCL6, IFNA1, TGFB1, BLNK, TBX21, DPP4, PDGFC, CDKN1A, IFNL2, HMGB1, MEF2C, C1R, ITGA1, HLA-DRB3, IFIH1, CARD9, IFNA2, NLRC5, LILRB3, NUBP1, CXCL10, ITGAX, IFI27, SPN, TNF, JAML, LAG3, IL3RA, A2M, CCR2, ITGA2, RRAD, PTPRC, MX1, CD1C, IL13, OAS3, MAGEB2, TNFSF12, CCL17, DUSP6, LTA, LIF, IL2RA, FCGR1A, NFATC1, IFIT1, ITGA4, TLR3, LGALS3, TAB1, CCL4, IFNAR1, GUSB, NFKB2, PRG2, CCL24, NOD2, SIGIRR, IL18, IL15, FCER1A, SERPING1, CSF3, ABL1, CFB, LY9, SYK, BTK, CCL14, CCR5, CTSL, FCER1G, TNFRSF1B, MYD88, TREM2, TP53, LAMP3, LY86, IFNGR1, IL22, G6PD, MAGEA1, ISG15, CD274, IL12RB2, MNX1, NT5E, CLEC4A, CXCL1, IRF4, IFNL1, CCL19, ADORA2A, CR1, CSF2RB, CTSW, IL32, IRF5, HLA-DPA1, CXCL5, RIGI, TAP1, TNFAIP3, CD68, MAPK14, IL27, BATF, CTLA4, CCL5, CD7, TLR6, NCR1, IL1R2, NCF4, TNFSF4, LAIR2, PPARG, PYCARD, ETS1, CD80, VCAM1, C1QA, CXCL12, ITGB4, CCL2, IRAK1, IL1A, INPP5D, STAT4, CD4, IDO1, TICAM1, ITGB3, CCR3, SERPINB2, TLR7, CD84, IL17RB, PIK3CD, BST1, IL18RAP, FCGR3A, TNFSF10, IL2RB, CKLF, IL26, CCR1, PVR, IL12A, SLAMF1, TLR8, CD163, EGR1, LILRB2, CMA1, IFITM2, CCR7, TNFRSF12A, CCL20, CREB5, PTGS2, TREM1, CD2, CD19, MAPK3, CCL8, FN1, IL16, CCL3, APOE, ENG, OSM, HLA-DMA, SF3A3, IRF7, LILRA4, IL1RAPL2, SLAMF7, RUNX3, C1S, MAF, MRC1, HLA-DMB, IRAK2, MRPS5, MAPK1, IL17RA, CD14, IL15RA, CD1D, HLA-DPB1, IL9, PECAM1, IRF1, CFD, IL21, CD99, CD83, BAGE, LY96, IL10RA, CSF1R, IL1B, ITK, CD38, PPIA, TARP, ITGB2, IL23A, CMKLR1, IL19, MAP3K1, CD1A, VEGFC, LAMP1, IL10, TNFSF13, CD70, FEZ1, IFITM1, IFIT2, TNFRSF9, GZMB, HLA-DOB, CXCR3, CCL13, VEGFA, NRP1, ISG20, MEFV, SLC11A1, MS4A2, LILRA5, LRP1, LILRA1, TNFSF14, IL12B, RIPK2, RPS6, CCL22, SYT17, CD200, ILF3, IL6, ICOS, GZMK, C9, CD180, TOLLIP, TNFSF8, CXCR4, IFNB1, CSF2, CCL1, CXCL2, IFNG, ZC3H14, FPR2, C5, CDH1, CD209, TLR5, CXCR2, IL1RN, HLA-DRB4, TNFRSF8, CD37, KLRB1, MSR1, S100B, NFKBIA, CD59, EGR2, ITGA2B, NCAM1, HLA-DQB1, SMAD3, PPBP, CD276, IL7R, TNFRSF1A, NFATC3, CXCL8, CXCL13, CD1B, CCL3L1, CLEC7A, SOCS1, COLEC12, THBD, CASP10, LTB
Column: Table_1.docx-1-Upregulated_genes
Caption: were differentially expressed between TriMixDCs and moDCs electroporated with GFP ( Figure 3A ; **Table S1**)  Click here for additional data file

Genes (101): IL18, ISG15, CCL1, LTA, CD83, CCL19, CCR1, ITGB2, CCR5, IFNL2, MX1, IGF1R, IRF7, TNFSF10, TARP, CREB5, IL12A, IFNL1, ITGA2, LY96, CSF3R, IFI27, CLEC5A, CLEC4A, BID, IFITM1, CCL23, CYBB, CD163, CXCL5, IRAK2, BST1, LAMP3, THBD, CCR7, FOS, CD70, ICAM2, C3AR1, TNF, RUNX3, ISG20, BCL2, IL19, IL6, IFITM2, SLC11A1, EBI3, CR1, IFNB1, CD14, CCL24, RIGI, OAS3, IFIH1, CCL5, BCL6, NLRP3, HLA-DMB, CD276, FCGR1A, IRF4, LRP1, IL12B, CD59, TLR1, CXCL9, ENG, CSF2, CD33, ICOSLG, CD40, HLA-DMA, CXCL11, CCL2, CLEC7A, FPR2, TLR8, CCL18, MRC1, SPP1, LILRB3, CXCL10, CD36, HLA-DRB4, ITGA1, CSF1, FCGR2B, CTSL, LAIR2, MEFV, IL23A, FCGR3A, CSF1R, TICAM1, VEGFA, IFIT2, IFIT1, CD80, EGR2, IL27
Column: Table_1.docx-2-Upregulated_genes
Caption: were differentially expressed between TriMixDCs and moDCs electroporated with GFP ( Figure 3A ; **Table S1**)  Click here for additional data file

Paper: PMC9969480
